Paper: PMC4731966 (part 2 of 2)
Gene lists read by software from the paper's tables and supplementary files (Rummagene). Names were converted to human gene symbols, whatever the organism studied; row order is not kept.

Column: 13195_2015_167_MOESM9_ESM.xlsx-GSE1297_up-Unnamed_3
Genes (293): ABCA1 ABL1 ACACB ACSBG2 ADAMTS5 ADARB2 AEBP1 AFF1 AGO2 ALDH5A1 AMPD3 ANGPT1 ANKZF1 ANP32B APOE ARHGAP1 ARHGAP45 ATP10B ATP7A BARD1 BGN BIN1 BRD3 C4A CALD1 CCDC40 CD22 CD44 CDC42EP4 CDKN2C CFLAR CHD2 CLCNKA CLXN CNOT2 COL1A1 COL6A2 COLEC12 CPB1 CSNK1E CTCF CTDSP1 CTLA4 CYP27A1 DALRD3 DDR1 DDX6 DHODH DIP2A DLEC1 DPF3 ECE1 EEF1D EFS EHD1 ELF5 ELL2 ELN ELOA ELOVL5 EMC3 EVC EXPH5 F5 FAM3A FAM50A FAM53B FBXW12 FBXW4 FGFR3 FLNC FNBP1 FYCO1 GADD45G GAK GALNT6 GBP2 GFAP GGCX GMPR GNA12 GNA13 GOLGA4 GRK6 GSTA3 GSTM5 GTF2H3 HAPLN2 HEMK1 HIF3A HIPK2 HMG20B HOMER3 HOXC8 HS1BP3 HSD17B3 IER2 IGF2 IL10RA IL1R1 IL24 INPP5D INSR IRAK1 IRF7 ISG20 ITGAX ITGB4 ITGB5 ITGBL1 ITPKB JADE1 KCNA5 KCND1 KCNMB4 KCNN3 KIF13B KIR3DL1 KLF9 KLHL27 LAMP1 LAMP3 LAS1L LBP LCAT LDLRAP1 LEPR LMOD1 LRP10 LRRC1 LTF MAN1C1 MAP2K3 MAP3K11 MAPKAPK2 MAS1 MASP1 METRN MID1 MITF MPST MRPL52 MRPS12 MS4A1 MSR1 MUTYH MXRA8 MYO9B NANOG NDE1 NECAP2 NFASC NFATC2IP NFATC4 NFKBIA NMB NME3 NNMT NOP53 NOTCH1 NR5A1 NSD3 NTNG1 NUCKS1 NUP88 OAS2 OASL OFD1 OGFRL1 OPHN1 OTC PAQR4 PAX6 PBXIP1 PGLS PHLDA3 PIAS4 PITPNC1 PLCE1 PLEKHG3 PLXNA3 PLXNB2 POLQ POLR1B POU2F1 PPP2R1B PRKAR2A PRKX PRR11 PSD4 PTMA PTPRF PTTG1IP RAB13 RALGDS RARRES2 RASL12 RBBP6 RER1 RFC1 RFX4 RHOBTB3 RIN3 RIOK3 RND2 RNF125 ROBO3 RPS21 RTP4 RYBP SAMD4A SCARB2 SCGB1D2 SCGN SEC14L2 SEMA3B SEMA4C SEPHS1 SERPINA5 SERPING1 SERPINI2 SF3A2 SGCD SH3TC1 SH3TC2 SLC12A7 SLC14A1 SLC16A1 SLC19A1 SLC25A16 SLC38A12 SLC44A1 SLC4A2 SLC6A8 SLC7A5 SNED1 SNX6 SOX10 SOX2 SOX9 SPAG6 SPARC SPART SPSB3 SREBF1 SSH3 SSPN STON1 TACC1 TAF11 TAOK1 TBC1D2B TBL1X TFEB TGFB1I1 TGFBI TGFBR3 TIMELESS TJAP1 TMEM144 TMEM63A TMPRSS5 TMT1A TNFRSF1A TNIP2 TNPO1 TNS1 TOB2 TRAK1 TRIB3 TRIM14 TRIM31 TSPAN6 TSPAN8 TST TTN TUBGCP2 TULP3 USH1C USP33 VAT1 VEZF1 VRK2 WNT2B WWC1 WWOX YJU2B ZBTB20 ZBTB5 ZC3H7B ZFP36L2 ZHX2 ZHX3

Column: 13195_2015_167_MOESM9_ESM.xlsx-GSE36980_up-Unnamed_1
Genes (48): ADAM28 AEBP1 AHNAK ANGPT1 ANTXR1 ANXA1 APLNR ARHGAP36 ARRDC4 ART3 AZGP1 C4A CD38 CD44 CP DDR2 EFHB EMP1 FAM81B FLNC GABRE GJA1 GMPR HSPB8 ID3 ITGA2 ITGB4 LMNTD1 LPAR4 PHYHD1 POSTN PRRX1 RND2 RPE65 SFRP4 SLC14A1 SLC47A2 SRPX SSPN ST6GALNAC2 SYTL4 TJP2 TTN TXNIP VCAM1 VCAN WDR49 WWTR1

Column: 13195_2015_167_MOESM9_ESM.xlsx-GSE36980_up-Unnamed_3
Genes (42): ADAM28 AEBP1 AHNAK ANGPT1 ANTXR1 ANXA1 ARRDC4 ART3 AZGP1 C4A CD38 CD44 CP DDR2 EFHB EMP1 FAM81B FLNC GABRE GJA1 GMPR HSPB8 ID3 ITGA2 ITGB4 PHYHD1 POSTN PRRX1 RND2 RPE65 SFRP4 SLC14A1 SRPX SSPN ST6GALNAC2 SYTL4 TJP2 TTN TXNIP VCAM1 WDR49 WWTR1

Column: 13195_2015_167_MOESM9_ESM.xlsx-GSE36980_down-Unnamed_1
Genes (391): AAK1 ABHD6 ACBD5 ACTG1 ACTR3 ACVR2A ACVR2B ADD2 ADO ADPRS AGTPBP1 AKAP6 AMD1 AMN1 ANAPC4 ANK2 ANK3 ANKDD1A ANKH ANKMY2 ANKRD12 ANKRD44 ANKRD46 AP1S2 APC API5 ARGLU1 ARL8B ARMC8 ARMCX3 ARPP19 ASAP1 ASH1L ATE1 ATP6AP2 ATP6V1B2 ATP6V1D ATP9B ATPAF1 BAG5 BCLAF1 BEX1 BLOC1S2 BRAF BRD8 BTF3L4 BTG2 CACNA1B CAPZA1 CAPZB CAT CBR4 CCDC88A CD200 CDC14B CDC27 CDC40 CDC42 CDK14 CDK6 CEP350 CEP97 CERT1 CHURC1 CIAO2A CLCN3 CLIP1 CLPX CNOT7 CNOT8 CNR1 COA5 COIL COPS8 COPS9 COQ10B COX7B COXFA4 CPNE4 CREB1 CRIM1 CSGALNACT2 CSNK1A1 CYP4X1 DAPK1 DCUN1D1 DDX18 DDX42 DDX50 DEXI DGKB DHX30 DHX36 DLD DLGAP1 DNAJC10 DNAJC6 DPP8 DPY30 DSTN EAPP EEA1 EID2 EIF3H EIF3J ENAH ENOPH1 ENPP2 EPCAM EPRS1 ERLEC1 EXOC5 FAABTP FAM169A FAR1 FAR2 FARSB FBXO9 FEM1B FOLH1 FOXO3 FYN FYTTD1 GABARAPL1 GABRG2 GAP43 GPD1L GPHN GPR22 GPSM2 GRIK2 GRIP1 GTF2H1 GYG1 HBS1L HECA HERC1 HINT1 HIVEP2 HMGCR HNRNPA1 HNRNPH2 HNRNPK HOPX HPRT1 HSPA13 HSPA9 HYCC2 IAH1 IARS1 IDS IFNGR1 IFT54 INPP5F IPO7 ISCA1 ISCU ITGB1 IVNS1ABP KARS1 KATNB1 KCNAB1 KCNJ3 KCNQ3 KCNS3 KCTD12 KDM5B KIF1B KIF3A KLF3 KLHDC2 KLHL15 KLHL3 KLHL36 KLHL7 KPNA1 KPNA2 KRAS LDHA LMBRD2 LMO4 LPIN1 LRFN5 LRPAP1 LRRC58 LSM14A LTO1 MAGEE1 MAN2A2 MAP1LC3B MAP3K12 MAP3K2 MAP9 MAPK9 MAPRE3 MED1 MED13L MED14 METAP1D MICU2 MIMS1 MKRN1 MKRN2 MPHOSPH8 MRPL3 MRPS23 MSL1 MTMR2 MYO6 NARS1 NCOA1 NCOA2 NDN NDUFA5 NDUFAB1 NDUFB8 NELL2 NETO1 NLGN1 NMD3 NMNAT2 NOLC1 NR2F2 NRXN3 NUDT11 NUDT3 NUS1 PAIP1 PAK1 PALM2AKAP2 PANK1 PANK3 PBX1 PCNP PCSK2 PDCD6IP PDK3 PDZRN3 PEDS1 PGK1 PGM2L1 PHF12 PHF14 PHF20 PIGC PIGY PLEKHA3 PLPBP POLB PPA2 PPHLN1 PPP2R5A PPP2R5C PPP2R5E PRDX3 PREPL PRKCB PRKCI PRMT8 PRNP PRPF39 PRPF40A PSD3 PSMB4 PSRC1 PTDSS1 PTEN PTPRD PTPRG R3HDM1 RAB11A RAB27B RAB2A RAB40C RAB5A RAB6A RABGAP1L RAC1 RALYL RANBP2 RASAL2 REEP1 RNF170 RNF19B RNF6 RPS21 RRP1B RSPRY1 RWDD1 SAMD8 SAR1A SAV1 SCG3 SCN3B SEC63 SERINC1 SERPINI1 SERTM1 SESN3 SET SETD2 SETD7 SETX SHLD2 SHQ1 SIN3A SLAIN2 SLC35E1 SLC6A1 SLC6A15 SLIT2 SMAD5 SNRNP27 SNRNP35 SNX19 SORBS2 SPAG9 SPCS2 SPCS3 SPIN1 SPIN4 SPIRE1 SPRED2 SPTAN1 SREK1 SRP72 SRSF11 STRBP STXBP5 SUB1 SVIP SYNPO2 TAF9B TAOK1 THOC7 THRB TIMM17A TIMP2 TIPRL TM2D3 TMEM14C TMEM151B TMEM167B TMEM170B TMEM237 TMEM33 TMF1 TMOD1 TOMM20 TPI1 TRPC1 TRUB1 TSNAX TTBK2 TTC7B TXNDC12 UAP1 UBA5 UBE2D3 UBE2G1 UBE2G2 UBE2K UBE3A UBXN2B UHMK1 UPF3A UPF3B URB1 URI1 USP32 USP47 USP9X UTP25 UTRN UXS1 VPS29 VPS41 VTA1 WDFY3 WSB1 XIAP XPOT YIPF5 YPEL5 YTHDC1 YTHDC2 YWHAB YWHAG YWHAH YWHAQ ZKSCAN3

Column: 13195_2015_167_MOESM9_ESM.xlsx-GSE36980_down-Unnamed_3
Genes (323): AAK1 ABHD6 ACBD5 ACTG1 ACTR3 ACVR2A ACVR2B ADD2 ADPRS AGTPBP1 AKAP6 AMD1 ANAPC4 ANK2 ANK3 ANKDD1A ANKH ANKMY2 ANKRD12 ANKRD44 ANKRD46 AP1S2 APC API5 ARL8B ARMC8 ARMCX3 ASH1L ATE1 ATP6AP2 ATP6V1B2 ATP6V1D ATP9B ATPAF1 BAG5 BCLAF1 BEX1 BLOC1S2 BRAF BRD8 BTF3L4 BTG2 CACNA1B CAPZA1 CAPZB CAT CBR4 CD200 CDC14B CDC27 CDC40 CDC42 CDK6 CEP350 CERT1 CHURC1 CIAO2A CLCN3 CLPX CNOT7 CNOT8 CNR1 COIL COPS8 COPS9 COQ10B COX7B COXFA4 CPNE4 CREB1 CRIM1 CSNK1A1 CYP4X1 DAPK1 DCUN1D1 DDX18 DDX42 DDX50 DEXI DGKB DHX30 DHX36 DLD DLGAP1 DNAJC10 DNAJC6 DPP8 DSTN EEA1 EID2 ENAH ENPP2 EPRS1 EXOC5 FAABTP FBXO9 FEM1B FOLH1 FYN FYTTD1 GABARAPL1 GABRG2 GAP43 GPD1L GPHN GPR22 GPSM2 GRIK2 GRIP1 GTF2H1 GYG1 HBS1L HECA HERC1 HINT1 HIVEP2 HMGCR HPRT1 HYCC2 IARS1 IDS IFNGR1 IFT54 INPP5F IPO7 ITGB1 IVNS1ABP KARS1 KATNB1 KCNAB1 KCNJ3 KCNQ3 KCNS3 KCTD12 KIF1B KIF3A KLF3 KLHDC2 KLHL15 KLHL3 KLHL7 KPNA1 KPNA2 KRAS LDHA LMBRD2 LMO4 LPIN1 LRFN5 LRPAP1 LRRC58 LSM14A LTO1 MAGEE1 MAN2A2 MAP1LC3B MAP3K12 MAP3K2 MAP9 MAPK9 MAPRE3 MICU2 MKRN1 MKRN2 MRPL3 MRPS23 MTMR2 MYO6 NARS1 NCOA1 NCOA2 NDN NDUFA5 NDUFAB1 NDUFB8 NELL2 NETO1 NLGN1 NMD3 NMNAT2 NOLC1 NR2F2 NRXN3 NUDT11 NUDT3 PAIP1 PAK1 PALM2AKAP2 PANK1 PANK3 PBX1 PCNP PCSK2 PDCD6IP PDK3 PDZRN3 PGK1 PGM2L1 PHF12 PHF14 PHF20 PIGC PIGY PLEKHA3 PLPBP POLB PPA2 PPHLN1 PPP2R5A PPP2R5C PPP2R5E PRDX3 PREPL PRKCI PRMT8 PRNP PRPF39 PRPF40A PSD3 PSMB4 PSRC1 PTDSS1 PTEN PTPRD PTPRG R3HDM1 RAB11A RAB27B RAB40C RAB5A RAB6A RABGAP1L RAC1 RANBP2 RASAL2 REEP1 RNF170 RNF6 RPS21 RSPRY1 RWDD1 SAMD8 SAR1A SAV1 SCG3 SCN3B SEC63 SERINC1 SERPINI1 SESN3 SET SETD2 SETD7 SETX SHLD2 SHQ1 SIN3A SLAIN2 SLC35E1 SLC6A1 SLC6A15 SLIT2 SMAD5 SNX19 SORBS2 SPAG9 SPCS2 SPCS3 SPIN1 SPIRE1 SPRED2 SPTAN1 SRP72 STRBP STXBP5 SUB1 SYNPO2 TAF9B TAOK1 THOC7 THRB TIMM17A TIMP2 TIPRL TM2D3 TMEM14C TMEM33 TMF1 TMOD1 TOMM20 TPI1 TRPC1 TRUB1 TSNAX TTBK2 TTC7B TXNDC12 UAP1 UBE2D3 UBE2G1 UBE2G2 UBE3A UHMK1 UPF3A UPF3B USP32 USP47 USP9X UTRN UXS1 VPS29 VPS41 WDFY3 WSB1 XPOT YIPF5 YPEL5 YTHDC1 YTHDC2 YWHAB YWHAG YWHAH YWHAQ

Column: 13195_2015_167_MOESM9_ESM.xlsx-GSE28146_Up-Unnamed_1
Genes (108): ACOX1 ADAMTS17 ALPL ANKRD23 APOE ARAP1 ARHGAP23 ARTN ASB10 ATN1 ATP1B4 B4GALNT4 BRSK2 C1QB CACNG2 CADM4 CDC42EP5 CDH23 CLCN4 CLDN19 CLN6 COL9A1 CSGALNACT1 CST6 CTTN DLX4 DMKN EHMT2 ENO3 EPS8L2 FBXL12 FCER1A FGFRL1 FZR1 GALNT18 GARIN4 GPR161 GPR37L1 HAP1 HDAC10 HNF4A IDI2 IGSF9 IKZF3 INO80B IQCE ISG15 JAM3 KCNE4 KCNK6 KLHL29 LHX9 LRP1 LRRFIP1 LRRN2 LTF MAN1A2 MAP4 MBD2 MTAP MTMR1 MXD4 MYO7B NADK NID1 NLRP3 PADI4 PARD3B PARVB PARVG PCDH18 PLEC PLEKHB1 PML PRPF31 PTH2 PTPRCAP RAPGEF3 RFC2 RGR RIN3 RPS2 RPS6 SCARF2 SDC3 SF3B4 SIT1 SLC35E2B SLCO2B1 SMOX SP3 SPNS3 ST7L SYN2 TBX2 TFDP2 TGFB3 TGM6 TMC7 TMEM131 TTC27 VIM VWA1 WSCD1 WWTR1 XAB2 ZC3H7B ZG16

Column: 13195_2015_167_MOESM9_ESM.xlsx-GSE28146_Up-Unnamed_3
Genes (96): ACOX1 ADAMTS17 ALPL ANKRD23 APOE ARHGAP23 ARTN ASB10 ATN1 ATP1B4 B4GALNT4 BRSK2 C1QB CACNG2 CDC42EP5 CDH23 CLCN4 CLDN19 CLN6 COL9A1 CST6 CTTN DLX4 DMKN EHMT2 ENO3 EPS8L2 FBXL12 FCER1A FGFRL1 FZR1 GALNT18 GARIN4 GPR161 GPR37L1 HAP1 HDAC10 HNF4A IDI2 IGSF9 IKZF3 IQCE ISG15 JAM3 KCNE4 KCNK6 LHX9 LRP1 LRRFIP1 LTF MAN1A2 MAP4 MBD2 MTAP MTMR1 MXD4 MYO7B NADK NID1 PADI4 PARD3B PARVB PARVG PCDH18 PLEKHB1 PML PRPF31 PTPRCAP RAPGEF3 RFC2 RGR RIN3 RPS2 RPS6 SCARF2 SDC3 SF3B4 SIT1 SLCO2B1 SMOX SP3 ST7L SYN2 TBX2 TFDP2 TGFB3 TGM6 TMC7 TMEM131 TTC27 VIM VWA1 WWTR1 XAB2 ZC3H7B ZG16

Column: 13195_2015_167_MOESM9_ESM.xlsx-GSE46871_Up-Unnamed_1
Genes (173): ABHD15 AKAP9 ANKRD11 ARAP2 ARHGAP5 ARHGEF9 ATP2B2 B3GALT1 B3GALT2 BMPR2 CACNB4 CBLN3 CBX5 CCDC59 CERT1 CHD4 CHIC1 CLASP2 CPD CPEB2 CREBBP CSNK2A1 CTCF CUL5 DAB2IP DCLK1 DCUN1D1 DCX DDX6 DGKB DNAJB14 DNAJC2 DNAJC21 DNM3 DNMT3A DZIP3 EID1 EIF3A ELF2 EPHA4 ETNK1 FBXO32 FHIP2A FLRT2 FUT9 FYTTD1 GABRA6 GATAD2B GBF1 GRIA3 GRK3 GRM5 HEMK2 HERC1 HERC2 HNRNPU HSD17B7 HSPA13 HSPA4L HYCC2 ILDR2 INO80D INPP5F KCNB1 KCNC1 KCND2 KIF5B KLF12 LIN7A LPGAT1 LTN1 LUC7L LUZP1 MAOA MAP1B MAP7D2 MAPRE1 MAU2 MBP MEGF9 MMP16 MSI2 NAA15 NFIA NLGN1 NR2C2 NR4A2 NRIP1 NTRK2 PAIP1 PCP2 PCYT1A PDE1A PIP4K2A PLCB1 PLXDC2 PNMA8B PPARGC1A PPM1K PPP2R5E PRKG1 PROX1 PRPF40A PTEN QKI RAB22A RAB2A RAB6B RALGAPA1 RAP2B RB1CC1 RC3H2 REEP3 RFC1 RHOBTB3 RIF1 RNF168 RO60 ROCK1 RORA RORB RPH3A RRM2B RUFY2 RUNX1T1 SAMD5 SCAPER SCN1A SECISBP2L SFPQ SH2D5 SLC16A14 SLC17A6 SLC1A2 SLC4A4 SLC5A3 SMAD1 SMARCA2 SMARCA5 SMC1A SMC2 SMC6 SNW1 SP4 SPPL2A SPRED1 SPTBN1 SRPK2 STAU2 SYNE1 TAOK1 TBL1XR1 THOC2 TLCD4 TMOD2 TMOD3 TPR TRPC5 UBXN4 USP1 USP15 USP7 VMA21 VPS13A WASL WDFY3 WNK1 XIAP XRN2 ZBTB7A ZEB2 ZFP91 ZNF292

Column: 13195_2015_167_MOESM9_ESM.xlsx-GSE46871_Up-Unnamed_3
Genes (144): AKAP9 ANKRD11 ARHGAP5 ARHGEF9 ATP2B2 B3GALT1 B3GALT2 BMPR2 CACNB4 CBLN3 CBX5 CCDC59 CERT1 CHD4 CHIC1 CLASP2 CPD CPEB2 CREBBP CSNK2A1 CTCF CUL5 DAB2IP DCUN1D1 DCX DDX6 DGKB DNAJB14 DNM3 DNMT3A DZIP3 EID1 ELF2 EPHA4 ETNK1 FBXO32 FLRT2 FUT9 FYTTD1 GABRA6 GATAD2B GBF1 GRIA3 GRK3 GRM5 HERC1 HERC2 HSD17B7 HSPA4L HYCC2 INPP5F KCNB1 KCNC1 KCND2 KIF5B KLF12 LIN7A LPGAT1 LUC7L LUZP1 MAOA MAP1B MAPRE1 MBP MEGF9 MMP16 MSI2 NFIA NLGN1 NR2C2 NR4A2 NRIP1 NTRK2 PAIP1 PCP2 PCYT1A PDE1A PLCB1 PLXDC2 PPARGC1A PPM1K PPP2R5E PRKG1 PROX1 PRPF40A PTEN RAB22A RAB6B RAP2B RB1CC1 REEP3 RFC1 RHOBTB3 RIF1 RNF168 RO60 ROCK1 RORA RORB RPH3A RRM2B RUFY2 RUNX1T1 SAMD5 SCN1A SFPQ SH2D5 SLC16A14 SLC17A6 SLC1A2 SLC4A4 SLC5A3 SMAD1 SMARCA2 SMARCA5 SMC1A SMC2 SMC6 SNW1 SP4 SPPL2A SPRED1 SPTBN1 SRPK2 STAU2 SYNE1 TAOK1 TBL1XR1 THOC2 TLCD4 TMOD2 TMOD3 TPR TRPC5 USP1 USP15 USP7 VPS13A WASL WDFY3 WNK1 XRN2 ZBTB7A ZFP91

Column: 13195_2015_167_MOESM9_ESM.xlsx-GSE46871_Down-Unnamed_1
Genes (202): A2M ABCA4 ABHD14B ACAA2 ACACB ACE AGFG2 AIF1L ALDH1A2 ANGPTL2 AOX1 AP1S2 AP2B1 AQP1 ARC ARID1A ARRDC2 ATP10D ATP1A2 BMP6 BMP7 CAB39L CACNG5 CACNG8 CALML4 CARTPT CD74 CDK5R1 CDKN1C CDR2 CELSR2 CGNL1 CLDN1 CLDN2 CLDN3 CLIC6 CLTRN COL18A1 COL1A2 COL6A3 COL8A1 COL8A2 COX6B2 CRABP2 CRYBG2 CRYL1 CSRP2 CTSH CUEDC1 CYP1B1 DBP DCT DDR1 DLK1 DMPK DNAI3 DNALI1 DRC12 DRD2 DYNLRB2 E2F5 ECEL1 EHD4 EML2 ENO4 ENPP2 ERF F5 FAP FKBP5 FMOD FOLR1 FOXP2 GJB2 GJC2 GNAI2 GPR88 GPX3 GPX8 GRIK5 HAS3 HEMK1 IFITM1 IGF2 IGFBP2 INMT ISL1 ISYNA1 KCNA5 KCNE2 KCNJ13 KIF9 KL KLF13 KLK6 KRT18 KRT8 LAPTM5 LBP LHX8 LINGO3 LRRC23 LTBP3 LTC4S MAPK8IP3 MDFIC MGP MIA MPP7 MYL9 MYO7A NACC2 NEDD4L NFIC NFKBIA NGB NPTX2 NR1D1 NUPR1 NXN OTX2 PAQR5 PCOLCE PERP PIK3CD PLA2G4E PLA2G5 PLEKHF1 PNOC PON1 PPP1R1B PRELP PRG4 PRLR PRR12 PTBP1 PTK2B PTPN5 PTPRK RASGRF1 RBP1 RDH5 REC8 RIPK4 RSPH1 RSPH10B SAMHD1 SARS2 SCN5A SDC3 SEMA3B SERPING1 SF1 SFRP1 SGMS2 SIX3 SLC12A4 SLC13A3 SLC13A4 SLC26A7 SLC2A12 SLC31A1 SLC44A2 SLC4A2 SLC4A5 SLC6A13 SLC9A5 SOSTDC1 SPAG8 SPINT2 SPP1 ST6GALNAC2 STEAP1 STEAP2 STRA6 SULF1 SYNDIG1L TAC1 TAGLN TAOK1 TCERG1L TCN2 TGFBI THBS4 THOC3 TINAGL1 TMEM212 TPM2 TPPP3 TRPM3 TRPV4 TSPO TTR TYRO3 UCP2 VAMP8 WFDC2 WNT9A XDH ZIC1 ZIC3 ZMYND12

Column: 13195_2015_167_MOESM9_ESM.xlsx-GSE46871_Down-Unnamed_3
Genes (187): A2M ABCA4 ABHD14B ACAA2 ACACB ACE ALDH1A2 ANGPTL2 AOX1 AP1S2 AP2B1 AQP1 ARC ARID1A ARRDC2 ATP10D ATP1A2 BMP6 BMP7 CAB39L CACNG5 CACNG8 CALML4 CARTPT CD74 CDK5R1 CDKN1C CDR2 CELSR2 CGNL1 CLDN1 CLDN2 CLDN3 CLIC6 CLTRN COL18A1 COL1A2 COL6A3 COL8A1 COL8A2 COX6B2 CRABP2 CRYBG2 CRYL1 CSRP2 CTSH CUEDC1 CYP1B1 DBP DCT DDR1 DLK1 DMPK DNAI3 DNALI1 DRD2 DYNLRB2 E2F5 ECEL1 EHD4 EML2 ENPP2 ERF F5 FAP FKBP5 FMOD FOLR1 FOXP2 GJB2 GNAI2 GPR88 GPX3 GRIK5 HAS3 HEMK1 IFITM1 IGF2 IGFBP2 INMT ISL1 ISYNA1 KCNA5 KCNE2 KCNJ13 KIF9 KL KLF13 KLK6 KRT18 KRT8 LAPTM5 LBP LHX8 LRRC23 LTBP3 LTC4S MAPK8IP3 MDFIC MGP MIA MPP7 MYL9 MYO7A NEDD4L NFIC NFKBIA NGB NPTX2 NR1D1 NUPR1 NXN OTX2 PAQR5 PCOLCE PERP PIK3CD PLA2G4E PLA2G5 PLEKHF1 PNOC PON1 PPP1R1B PRELP PRG4 PRLR PRR12 PTBP1 PTK2B PTPN5 PTPRK RASGRF1 RBP1 RDH5 RIPK4 SAMHD1 SARS2 SCN5A SDC3 SEMA3B SERPING1 SF1 SFRP1 SIX3 SLC12A4 SLC13A3 SLC13A4 SLC26A7 SLC2A12 SLC31A1 SLC44A2 SLC4A2 SLC4A5 SLC6A13 SLC9A5 SOSTDC1 SPAG8 SPINT2 SPP1 ST6GALNAC2 STEAP1 STEAP2 STRA6 SULF1 TAC1 TAGLN TAOK1 TCERG1L TCN2 TGFBI THBS4 THOC3 TINAGL1 TPM2 TRPM3 TRPV4 TSPO TTR TYRO3 UCP2 VAMP8 WFDC2 WNT9A XDH ZIC1 ZIC3 ZMYND12

Column: 13195_2015_167_MOESM9_ESM.xlsx-SANA_TNF_Signaling_up-Unnamed_1; 13195_2015_167_MOESM9_ESM.xlsx-SANA_TNF_Signaling_up-Unnamed_3
Genes (62): ACKR3 APOL3 ATP13A3 BIRC3 BPGM C1QTNF1 C1S CASP1 CCL11 CCL2 CCL20 CCL7 CSF1 CTHRC1 CX3CL1 CXCL10 CXCL11 CXCL2 CXCL3 DNAJA1 FTH1 GBP1 ICAM1 ICOSLG IFI30 IFI44L IFIH1 IFIT1 IL7R INHBA LAMB3 LGALS3BP LGALS9 LIPG MMP10 MMP3 MX1 MX2 NFKBIA OAS2 OXR1 PARP14 PLA1A RABL3 RHOB RIPK2 SAMD9L SAMHD1 SAT1 SERPINE1 SLC15A3 SLC7A2 SMAD3 SOD2 SPAG9 SSPN TAPBP TLR2 TNFAIP2 TNIP1 UBD VCAM1

Column: 13195_2015_167_MOESM9_ESM.xlsx-SANA_IFNG_Up-Unnamed_1; 13195_2015_167_MOESM9_ESM.xlsx-SANA_IFNG_Up-Unnamed_3
Genes (45): APOL3 ATP6V0A4 BATF2 C1S CASP1 CD274 CEACAM1 CFH CX3CL1 CXCL10 CXCL11 CXCL9 DTX3L GATA5 GBP1 GBP4 GIMAP7 IFI30 IFI35 IFI44L IFIH1 IL18BP IL23A LAP3 LGALS3BP LGALS9 LIPG MLKL MX1 OAS2 PARP14 PARP9 PLA1A PPP3CA RABL3 SAMD9L SAMHD1 SERPING1 SLC25A28 SSPN TNFSF10 UBD UBE2L6 VAMP5 WARS1

Column: 13195_2015_167_MOESM9_ESM.xlsx-SEKI_LPS_Up-Unnamed_1; 13195_2015_167_MOESM9_ESM.xlsx-SEKI_LPS_Up-Unnamed_3
Genes (70): ADAMTS7 BIRC2 BIRC3 BMP2 BTG1 CASP4 CCL2 CCL3 CCL7 CCRL2 CD40 CD44 CEMIP2 CSF1 CXCL1 CXCL10 CXCL16 CXCL2 CXCL3 EGFR EGR1 EGR2 EGR3 EREG FAS FOSL1 GADD45B GBP1 GBP2 GBP4 GCH1 GPR68 ICAM1 ICOSLG IER3 JDP2 LIF LRATD1 MAFF NFKB2 NFKBIA NFKBIE NFKBIZ NGFR OSMR PLK2 PLSCR1 PRRX1 PTPRE RAB20 REL RFX5 RIPK2 RND1 RSAD2 SELE SLC11A2 SLC15A3 SLC4A7 SLCO4A1 SOD2 STX11 TJP2 TLR2 TNFAIP2 TNIP1 TSLP VCAM1 ZC3H12A ZMYND15
